Source: Rummagene, which extracts columns of genes from supplementary tables. Genes are given as human symbols even where the study used another organism, and not in the table's order.

Genes (102): ABCA2, ABCC11, ABCC2, ACAA2, AGBL2, ALKBH1, ALX1, ANKRD37, APTX, ASIC3, BAAT, C9, CBR4, CLDN3, COG5, COPB2, CP, CPT1C, CROT, DEFB119, DNAJC2, DNMT3A, DSC3, EEF2K, EFCAB5, EPB41, EPC1, ERGIC1, ERN1, ESYT3, FAM8A1, FAN1, FOXP4, GIPR, GLB1L3, GPR152, HSP90AB1, IDUA, INTS15, ITGB2, KCNMA1, KRT18, KRTAP27-1, LAPTM5, LTK, M1AP, MEGF10, MEIS2, MLKL, MTG2, MTM1, MYBPH, MYO18A, NFATC1, NHLRC3, NLRP2, NOTCH3, NR4A3, OTOF, PELP1, PIEZO1, PLCXD2, PRPF8, PTPN11, PTPRF, RABL2A, RDH14, REPIN1, RHBDL1, RHBG, RHOT2, SALL4, SCN7A, SIRT3, SLC12A1, SNX27, SOBP, SPAG5, SPRYD3, TBC1D16, TDRD3, TES, TIAM2, TIGD2, TINAG, TJP1, TMEM100, TMEM181, TMEM239, TNS2, TRERF1, TSC2, TTC28, TTLL10, TXLNA, UGT2B7, VGF, WDR64, XPOT, ZFYVE16, ZNF217, ZNF875
Column: pone.0218115.s006.xlsx-top_hits_gene_burden_meta-Unnamed_2
Caption: (Table 3). Similarly, none of the secondary burden tests analyses yielded genome-wide significant findings (**S5 Table**)  Top hits from gene burden meta-analysis.Primary analysis including all samples and secondary analyses stratified by statin type and severity of statin-related myopathy.(XLSX)  Click here for additional data file

Paper: PMC6594672
